Paper: PMC9039082
Source: Rummagene, which extracts columns of genes from supplementary tables. Genes are given as human symbols even where the study used another organism, and not in the table's order.

Column: 41420_2022_949_MOESM6_ESM.docx-0-symbol
Caption: Through the GEO database, the GSE**1**  Supplementary tables
Genes (14): PTGER2, GNG2, GNA11, IL5RA, PTK2, CCNE1, LEF1, ADCY9, IL6ST, TCF7, RASSF1, PRKCA, DLL1, PTCH1

Column: 41420_2022_949_MOESM6_ESM.docx-2-Gene
Caption: Through the GEO database, the GSE**1**  Supplementary tables
Genes (8): IL5RA, GAPDH, MDM2, STAT3, YY1, KDM4C, MEF2A, NR3C1
